Paper: PMC4228151
Source: Rummagene, which extracts columns of genes from supplementary tables. Genes are given as human symbols even where the study used another organism, and not in the table's order.

Column: 13059_2014_Article_488.pdf-4-Unnamed_2
Genes (10): ACE ANO9 ANTXR2 BCO2 BOD1 C1orf87 DOCK3 EVI5 ROCK2 ZNF880
